Paper: PMC10248552
Gene lists read by software from the paper's tables and supplementary files (Rummagene). Names were converted to human gene symbols, whatever the organism studied; row order is not kept.

Column: mmc1.pdf-2-Unnamed_0
Genes (18): AHNAK2, ATXN1, BEST1, BTG2, CDKN1A, CHAC1, CYP1A1, CYP1A2, DDIT4, FAXDC2, FRMPD2, GADD45A, GDF15, LIF, PHLDA3, SESN2, SLC6A9, SLC7A11

Column: mmc1.pdf-3-ADM2
Genes (19): ACKR3, ALDH1L2, ANK1, ASNS, BBC3, BCL11B, CAMK2N1, COL16A1, COL7A1, FAS, KLHL24, NCKAP5L, NUPR1, PGF, SPATA18, TSC22D3, TUBB2A, TUBB3, YPEL2

Column: mmc1.pdf-4-HEG1
Genes (21): ARHGEF3, ATF3, AVIL, BCAT1, CATSPERG, DDB2, DYRK1B, GASK1B, KDM6B, KIF3C, KLF4, NATD1, NEDD9, NIBAN1, PDE2A, PIP5KL1, PLD1, SULF2, TNFSF15, TP53INP1, ULBP1

Column: mmc1.pdf-5-TMEM140
Genes (22): ASF1B, CCNG2, CDC45, CDC6, CDCA5, CDCA7, DNA2, E2F7, FBXO5, GINS2, KANK3, KNTC1, MCM2, MCM3, MCM4, MCM5, MMS22L, NEMP1, ORC1, ORC6, UNG, XRCC2

Column: mmc1.pdf-6-UHRF1
Genes (22): ATAD2, CDC25A, CDK1, CDT1, CHEK1, DOCK8, E2F1, EXO1, FEN1, GMNN, H2AC8, H2BC12, H2BC21, H4C16, HELLS, MCM7, PKMYT1, PRIM1, RAD54L, RBL1, RRM2, WDR76

Column: mmc1.pdf-7-RMI2
Genes (20): CCNE2, CLSPN, DTL, E2F2, E2F8, FAM111B, H1-2, H1-4, H2AC20, H2AC21, H2AC6, H2BC15, H2BC18, H2BC26, H2BC5, H3C11, H4C11, H4C5, MCM10, ZNF367

Column: mmc1.pdf-8-HIST1H2AL
Genes (21): H1-5, H2AC11, H2AC12, H2AC13, H2AC14, H2AC15, H2AC17, H2AC4, H2BC11, H2BC13, H2BC14, H2BC17, H3C1, H3C10, H3C13, H3C2, H3C4, H4C1, H4C2, H4C3, H4C8

Column: mmc1.pdf-9-ASF1B
Genes (24): ATAD2, CCNE2, CDC25A, CDC45, CDC6, CDCA7, CDK1, CDT1, CHEK1, CLSPN, DNA2, DTL, E2F1, E2F2, E2F7, E2F8, EXO1, FAM111B, FBXO5, FEN1, GINS2, GMNN, H2AC11, HELLS

Column: mmc1.pdf-9-HIST1H2AH
Genes (24): H2AC15, H2AC17, H2BC17, H4C1, H4C3, KNTC1, MCM10, MCM2, MCM3, MCM4, MCM5, MCM7, MMS22L, ORC1, PRIM1, RAD54L, RBL1, RMI2, RRM2, UHRF1, UNG, WDR76, XRCC2, ZNF367
